Gene lists read by software from the paper's tables and supplementary files (Rummagene). Names were converted to human gene symbols, whatever the organism studied; row order is not kept.

Genes (11): DPP4, FLG, PTPN22, PROM1, INPPL1, PKP2, SORCS2, RAB3C, RAB7A, MS4A2, F2R
Column: v1.xml-TABLE_1-Gene

Paper: PMC9204668
